Source: Rummagene, which extracts columns of genes from supplementary tables. Genes are given as human symbols even where the study used another organism, and not in the table's order.

Genes (1111): AARS1 AARSD1 ABCD3 ABCE1 ABCF1 ABCF2 ACADVL ACAP1 ACIN1 ACLY ACOT7 ACTC1 ACTG1 ACTR1A ACTR2 ACTR3 AGK AGO2 AGPS AHCY AHSA1 AIFM1 AIMP1 AIMP2 AKAP9 AKIP1 AKNA AKR7A2 ALDH18A1 ALDOA ALMS1 ALYREF ANKHD1 ANP32B ANP32E ANXA2 ANXA6 AP2B1 AP2M1 AP2S1 APOBEC3F APRT ARAF ARF1 ARF4 ARF5 ARF6 ARG1 ARHGAP45 ARHGDIA ARHGDIB ARHGEF1 ARHGEF2 ARHGEF6 ARPC1B ARPC3 ARPC4 ARRB2 ASCC3 ASNS ATAD3A ATIC ATP1A1 ATP2A2 ATP5F1A ATP5F1B ATP5MF ATP5PB ATP5PO ATXN10 ATXN2L AURKA AURKB BAG6 BANF1 BCL11B BICD1 BLMH BOLA2 BRAT1 BRI3BP BTBD2 BUB3 BYSL BZW1 C1QBP C2CD3 CACYBP CAD CALM1 CALR CAND1 CAPN1 CAPRIN1 CAPZA1 CAPZA2 CAPZB CARMIL2 CASP8 CAT CBFB CBX3 CCAR2 CCDC14 CCDC15 CCDC171 CCDC34 CCDC61 CCDC77 CCDC88B CCHCR1 CCNB2 CCP110 CCSAP CCT2 CCT3 CCT4 CCT5 CCT6A CCT7 CCT8 CD2 CDC20 CDC5L CDK1 CDK2 CDK6 CELF2 CENPE CEP104 CEP112 CEP120 CEP128 CEP135 CEP152 CEP162 CEP170 CEP192 CEP250 CEP290 CEP295 CEP350 CEP41 CEP43 CEP44 CEP55 CEP57 CEP57L1 CEP63 CEP68 CEP70 CEP72 CEP76 CEP78 CEP85 CEP85L CEP89 CEP95 CEP97 CETN2 CETN3 CFAP410 CFL1 CHCHD3 CHD1 CHD4 CHMP2A CHMP4B CIT CKAP2 CKAP2L CKAP5 CLASP2 CLIC1 CLIC4 CLTC CMPK1 CNOT1 CNOT10 CNOT2 CNOT3 CNOT7 CNOT9 CNP CNTRL CNTROB COIL COMMD3 COPA COPB1 COPB2 COPG1 COPS4 COPZ1 CORO1A CORO1C CORO7 CPAP CPSF1 CPSF2 CPSF6 CPSF7 CPT1A CROCC CS CSDE1 CSE1L CSF2RB CSK CSNK1A1 CSNK1D CSNK1E CSNK2A1 CSNK2A2 CSNK2B CSPP1 CTNNBL1 CTPS1 CTSG CUL1 CUL3 CYFIP2 DAD1 DAP3 DARS1 DAZAP1 DBN1 DBNL DCAF7 DCTN1 DCTN2 DCTN3 DCTN4 DDB1 DDOST DDRGK1 DDX1 DDX17 DDX19A DDX20 DDX21 DDX23 DDX24 DDX39A DDX39B DDX3X DDX41 DDX46 DDX47 DDX5 DDX50 DDX6 DECR1 DEF6 DEK DGKA DHCR7 DHX15 DHX16 DHX29 DHX30 DHX36 DHX9 DIAPH1 DIS3 DKC1 DLAT DNAJA1 DNAJA2 DNAJB1 DNAJB12 DNAJB6 DNAJC11 DNAJC13 DNAJC7 DNM2 DOCK2 DPYSL2 DRG1 DSC1 DSG1 DSP DYNC1H1 DYNC1I2 DYNC1LI1 DYNC1LI2 DYNLL1 DYNLRB1 DYNLT1 ECH1 ECI2 EDC4 EDF1 EEF1A1 EEF1B2 EEF1D EEF1E1 EEF1G EEF2 EFTUD2 EHD1 EIF2AK2 EIF2B1 EIF2S1 EIF2S2 EIF2S3 EIF3A EIF3B EIF3C EIF3D EIF3E EIF3F EIF3G EIF3I EIF3L EIF3M EIF4A1 EIF4A3 EIF4E2 EIF4G1 EIF4G2 EIF5A EIF5B EIF6 ELAVL1 ELMO1 ELMO2 ELOB ELP1 EMC1 EMC2 EMC3 EMC7 EMD EMG1 ENO1 EPRS1 ESD ESYT1 ESYT2 ETF1 ETFB EWSR1 EXOC3 EXOC7 EXOSC4 FABP5 FAM120A FAM161A FANCI FARSA FARSB FASN FAU FBL FBXW11 FDFT1 FECH FEN1 FERMT3 FKBP4 FKBP8 FLII FLNA FLNB FMNL1 FMR1 FRYL FTSJ3 FUS FXR1 FXR2 G3BP1 G3BP2 G6PD GAPDH GAR1 GART GCN1 GEMIN4 GET3 GFPT1 GIGYF2 GLUD1 GMFG GMPS GNA13 GNAI2 GNAI3 GNAQ GNAS GNB1 GNB2 GNL1 GNL3 GOLGA3 GRAMD4 GRK2 GRWD1 GSK3B GSTK1 GSTO1 GSTP1 GTF2I GYS1 GZMA H1-2 H1-5 H2AC7 H2BC3 H4C1 HACD3 HADHA HADHB HAT1 HAUS1 HAUS2 HAUS3 HAUS4 HAUS5 HAUS6 HAUS7 HAUS8 HCFC1 HDLBP HEATR1 HERC2 HLA-A HNRNPA1 HNRNPA2B1 HNRNPD HNRNPDL HNRNPF HNRNPH1 HNRNPH2 HNRNPH3 HNRNPK HNRNPL HNRNPM HNRNPR HNRNPU HNRNPUL1 HP1BP3 HS2ST1 HSD17B10 HSD17B4 HSP90AA1 HSP90AB1 HSP90B1 HSPA1A HSPA4 HSPA5 HSPA8 HSPA9 HSPD1 HSPH1 HTATSF1 HUWE1 HYOU1 IARS1 IDH2 IDH3A IDH3B IFI16 IGF2BP1 IGF2BP3 IGHMBP2 IKZF1 ILF2 IMMT IMPDH2 INCENP INTS2 INTS4 INTS6 INTS7 IPO4 IPO5 IPO7 IQCB1 IQCC IQGAP1 IQGAP2 ISG15 IST1 ITPR2 JUP KARS1 KCNAB2 KDM1A KHSRP KIAA0586 KIF11 KIF14 KIF20A KIF23 KIF2C KIF4A KIF5B KPLCE KPNA1 KPNA2 KPNB1 KTN1 LARP1 LARP4 LARS1 LCK LCP1 LCP2 LDHB LEMD2 LGALS9 LIG1 LIG3 LMNB1 LMNB2 LRPPRC LRRC45 LRRC47 LRRC59 LRRC8A LRRCC1 LSM12 LSM2 LUC7L3 LUZP1 MACF1 MACROH2A1 MAGED2 MAGOH MAGT1 MAP1A MAP4K4 MAP7D1 MAPK14 MAT2A MATR3 MCM2 MCM3 MCM4 MCM5 MCM6 MCM7 MDH2 ME2 MED1 MED4 MGST3 MIB1 MIIP MITD1 MLF2 MMS19 MOGS MOV10 MPHOSPH9 MRPS22 MRPS34 MRPS9 MSI2 MSN MTA2 MTDH MTHFD1L MTPAP MTREX MYBBP1A MYCBP2 MYH10 MYH9 MYL12A MYL6 MYO18A MYO1G MZT2B NACA NARS1 NAT10 NCAPD2 NCAPD3 NCAPG NCAPG2 NCAPH2 NCBP1 NDE1 NDUFS1 NDUFS3 NEDD1 NEK1 NEK2 NEK7 NELFB NELFCD NHERF1 NIN NLRC3 NME7 NOC2L NOL10 NOL11 NOLC1 NONO NOP2 NOP56 NOP58 NOP9 NPHP4 NPM1 NPM3 NSF NSUN2 NSUN5 NTMT1 NUCLEOLIN NUP133 NUP155 NUP160 NUP205 NUP210 NUP214 NUP35 NUP43 NUP58 NUP85 NUP93 NXF1 ODF2 OLA1 OSBPL8 OSGEP OXSR1 PA2G4 PABPC1 PABPC4 PAFAH1B1 PAFAH1B2 PAFAH1B3 PAICS PAK1 PARP1 PCBP1 PCM1 PCNA PCNT PDCD6IP PDE4DIP PDHB PDS5A PDS5B PELO PELP1 PEX16 PFAS PFKP PFN1 PGAM1 PGAM5 PGD PGK1 PHB1 PHB2 PHGDH PIBF1 PIP4K2A PKM PLCG1 PLEC PLK1 PLK4 PLRG1 PMVK POC1A POC1B POC5 POLD1 POLDIP3 POLR1C POLR2B POLR2H PPA1 PPAT PPIA PPID PPP1CA PPP1CB PPP1CC PPP1R12A PPP2CA PPP2R1A PPP2R1B PPP2R3C PPP2R5D PPP6C PRC1 PRDX1 PRDX5 PRDX6 PREP PRIM2 PRKACA PRKACB PRKAR1A PRKAR2A PRKAR2B PRKCA PRKDC PRKRA PRPF19 PRPF3 PRPF31 PRPF4 PRPF6 PRPF8 PRPS2 PRPSAP1 PSAT1 PSMA7 PSMC1 PSMC2 PSMC3 PSMC4 PSMC5 PSMC6 PSMD1 PSMD11 PSMD12 PSMD13 PSMD14 PSMD2 PSMD3 PSMD5 PSMD6 PSMD7 PSPC1 PTBP1 PTDSS1 PTPN1 PTPN6 PTPRC PURA PWP2 PYCR1 PYCR2 PYGB RAB10 RAB1B RAB2A RAB35 RAB5C RAB7A RAB8A RAB8B RAC1 RAC2 RACGAP1 RACK1 RAE1 RAF1 RALY RAN RANBP2 RANGAP1 RAP1B RAP1GDS1 RARS1 RASAL3 RAVER1 RB1 RBBP4 RBBP7 RBM10 RBM14 RBM17 RBM19 RBM39 RBM8A RBMX RCC2 RER1 RFC1 RFC3 RFC4 RFC5 RHOC RHOG RNF213 RNH1 RO60 RPA1 RPA3 RPAP3 RPL10 RPL10A RPL11 RPL12 RPL13 RPL14 RPL15 RPL17 RPL18 RPL18A RPL19 RPL21 RPL22 RPL23 RPL23A RPL24 RPL27 RPL27A RPL28 RPL29 RPL3 RPL30 RPL31 RPL32 RPL34 RPL35 RPL35A RPL36 RPL36A RPL37A RPL38 RPL4 RPL5 RPL6 RPL7 RPL7A RPL8 RPL9 RPLP0 RPLP1 RPLP2 RPN1 RPN2 RPP30 RPS10 RPS11 RPS12 RPS13 RPS14 RPS15 RPS15A RPS16 RPS17 RPS18 RPS19 RPS2 RPS20 RPS21 RPS23 RPS24 RPS25 RPS26 RPS27 RPS27A RPS28 RPS3 RPS3A RPS4X RPS5 RPS6 RPS7 RPS8 RPS9 RPSA RRAS2 RRBP1 RRM1 RSL1D1 RTCB RTRAF RTTN RUNX1 RUVBL1 RUVBL2 SACM1L SAMM50 SAR1A SART1 SASS6 SAXO6 SDCBP SEC13 SEC22B SEC24C SEC61A1 SEC61G SEH1L SERBP1 SERPINB12 SF3A1 SF3A3 SF3B1 SF3B2 SF3B3 SF3B4 SFPQ SGPL1 SHKBP1 SHMT2 SIN3A SLAIN1 SLAIN2 SLC25A10 SLC25A11 SLC25A3 SLC25A5 SLC25A6 SLC35E1 SMARCA4 SMARCA5 SMARCC1 SMC2 SMC3 SMC4 SMCHD1 SMPD4 SMU1 SMYD3 SND1 SNRNP200 SNRPA1 SNRPB SNRPB2 SNRPD1 SNRPD2 SNRPD3 SNRPE SNU13 SNW1 SON SPAG5 SPICE1 SPTAN1 SPTBN1 SRM SRP14 SRP54 SRP68 SRP72 SRPK1 SRPRB SRRT SRSF1 SRSF10 SRSF2 SRSF3 SSB SSBP1 SSR3 SSR4 SSRP1 ST13 STAT1 STAT3 STAU1 STAU2 STIL STIP1 STK26 STOML2 STRAP STT3A STT3B SUGT1 SUMO2 SUN1 SUPT16H SYMPK SYNCRIP SYNE2 SYNE3 SYT7 TACC1 TAGLN2 TARDBP TARS1 TBC1D15 TBC1D31 TBCD TBL1XR1 TBL2 TBL3 TCHP TCP1 TECR TEDC1 TFAM TFCP2 TFRC TGM3 THEMIS THOC1 THOC2 THOC6 THRAP3 THUMPD3 TIMM44 TIMM50 TKT TLN1 TMEM109 TMEM214 TMEM33 TMPO TMX2 TNPO1 TNPO3 TOP1 TOP2A TOP2B TPGS1 TRA2A TRA2B TRAP1 TRIM26 TRIM27 TRIM28 TRIM4 TRIM46 TRIP13 TRMT1L TRMT6 TSLIG3A TTF2 TTLL12 TTLL5 TUBA1A TUBA1C TUBA4A TUBAL3 TUBB TUBB2A TUBB3 TUBB4A TUBG1 TUBGCP2 TUBGCP3 TUBGCP4 TUBGCP5 TUBGCP6 TUFM TXLNA TXNL1 TYMS U2AF1 U2SURP UBA1 UBAP2L UBASH3A UBASH3B UBR4 UBTF UBXN1 UCHL5 UCK2 UFL1 UHRF1 UNC13D UNC45A UPF1 USP10 USP11 USP14 USP39 USP5 USP7 UTP18 VAPA VARS1 VAT1 VAV1 VCP VDAC1 VDAC2 VIM VPS28 VPS35 VPS4B VRK3 VTA1 WASHC4 WDR1 WDR3 WDR36 WDR77 WRAP73 XAB2 XPNPEP1 XPO1 XPO5 XPOT XRCC5 XRCC6 YARS1 YBX1 YBX3 YTHDF2 YWHAB YWHAE YWHAG YWHAH YWHAQ YWHAZ ZAP70 ZC3H7B ZC3HAV1 ZC3HAV1L ZCCHC3 ZNF598
Column: NIHMS65991-supplement-Supplementary_Table_1.xlsx-Feuil1-Gene_name
Caption: revealed the presence of five Arp2/3 complex subunits (Arp2, Arp3, p20-Arc, p21-Arc and p41-Arc) (**Supplementary Table S1**)

Paper: PMC4880044
